Source: Rummagene, which extracts columns of genes from supplementary tables. Genes are given as human symbols even where the study used another organism, and not in the table's order.

Genes (11): KDM4C, TEAD4, SMYD2, KDM2A, KDM4B, KDM2B, CDX2, KDM4A, SETD2, NSD2, KRT8
Column: ijms-23-07586.nxml--Primer_Name
Caption: 20 μL. The specific primers of genes used in this study are shown in **Table 1**  The primers used in this experimentendo-ESRRBendo-SOX2CDX2KRT8TEAD4SMYD2SETD2NSD2KDM2AKDM2BKDM4AKDM4BKDM4C

Paper: PMC9323581
